Paper: PMC6507893
Source: Rummagene, which extracts columns of genes from supplementary tables. Genes are given as human symbols even where the study used another organism, and not in the table's order.

Column: peerj-07-6885-s008.xlsx-新建文本文档-ID
Caption: AP-1 (Ai et al., 2008). Integrin β1 is predicted to be regulated by AP-1 (**Table S8**)  The target gene of c-jun predicted by CHIP-seqThe data was downloaded from GRTD ( www://gtrd.biouml.org). The CHIP-seq data showed that c-jun has 61 binding sites with the ITGB1 promoter region  Click here for additional data file
Genes (494): RBFOX2, SBNO2, ANO10, PBX1, PREX1, UTRN, SIK3, PPM1E, SPTBN1, TCF12, NCOA3, FRMD4B, THSD4, VTI1A, CELF2, PSD3, SMYD3, NRP1, MPRIP, CAV2, CCSER1, SAMD4A, MET, ZNF385D, LRBA, PDE4B, MYH9, GNG12, RPS6KA2, CAST, SYNE1, BCAS3, ALDH1A2, CCNY, TMC1, KCNQ5, DAB1, NRXN3, PRKG1, CLDN11, PDE4D, CUBN, TEAD1, ERG, PARN, NPAS3, HOOK2, MAP1B, ZMIZ1, LRMDA, BMP7, ITSN1, PARD3, FNDC3B, PALLD, AKAP13, RERE, TNIK, LAMA2, SRGAP1, CMIP, TRIM37, TGFBR3, VEPH1, MCF2L2, JAZF1, SORBS1, OSBPL9, HLCS, WWTR1, TANC1, SH3BP4, GSE1, PRSS23, PCED1B, CALD1, DLGAP1, IQCJ-SCHIP1, RAD9A, SLC35F3, AIG1, NEDD4L, NTM, HIVEP2, AFF3, DOCK5, NALF1, TEX14, PCDH15, ROBO2, ARHGAP6, FILIP1, BCAR3, BCAS1, BNC2, TRERF1, RARB, PITPNM2, ABLIM1, STK3, NIBAN2, ABTB3, SMAD3, PTPN14, NME7, RGS3, INPP4B, PTPRD, TIAM2, RASAL2, ASAP1, MAML2, KAZN, ITGB1, PRKAG2, PECAM1, SLIT3, NAV3, MAGI1, PTK2, NCOA7, DDAH1, PDE1C, SPOCK1, EIF4G3, SLC44A5, JMJD1C, GALNT2, SORCS2, ZBTB20, TCF7L2, ITPR1, ABR, FARS2, CUX1, ATP9A, MAST4, MYO1E, RABGAP1L, NAALADL2, ARID5B, WDPCP, DST, ROBO1, VMP1, GABBR2, AOPEP, GPC6, RUNX2, LHFPL2, MTUS1, RAI1, SIPA1L3, CUEDC1, CNIH3, CAMK1D, WWC1, CCDC171, CDK14, FLNB, DCBLD2, PRICKLE2, VPS13D, PLEC, TRAK1, RALGPS1, ASPH, HECW2, ZPLD1, DIP2C, ZFHX3, PCDH9, TNS3, DAPK1, NEDD9, EYS, MED12L, BACH2, PDZD2, PLCL1, GPC5, UVRAG, GMDS, NFIA, LSAMP, NFIB, ARHGEF28, ATG5, RUNX1, GRK5, NRCAM, MRTFA, MGAT5, SNX9, ADK, ETV6, ADGRL2, KCNAB1, PDE10A, FMNL2, ACACA, ATXN7, FGF12, FGGY, PPM1H, EFNA5, DISC1, DDX60L, SGCD, GIPC2, BRIP1, USP32, GNAQ, FHIT, MKLN1, BMERB1, CDH13, SUMF1, FRMD6, LDLRAD3, AHNAK, FAM107B, BTBD9, LPP, SLC35D4, ARID1B, MTHFD1L, ARHGAP24, ATXN1, PARD3B, PHLDB2, FILIP1L, SHANK2, FOXN3, MAP4K4, ROR1, TTC28, DMD, EXT1, CREB5, CAPN2, PDE7B, MAGI2, RBMS3, LIMCH1, EGLN3, BABAM2, HPCAL1, SPAG16, EYA2, TOX2, GLI2, FNBP1, PLAC1, CNTNAP2, MACF1, ESR1, MYO1D, PTPRJ, SASH1, DOCK4, SYT1, MICAL2, PRKCA, PCCA, NREP, CLEC16A, MYO10, SPIDR, KDM4C, VGLL4, LRP1B, DOK5, KCNIP4, IGF1R, ERC2, TANC2, KIF13B, STEAP1B, DNM3, DAAM1, MAML3, NCOR2, PLXNA2, RFX2, ANKRD11, KCNMA1, SEMA3A, HIPK2, ELMO1, ST3GAL3, KIAA1217, TXNRD1, HIP1, HMCN1, CTNNA3, SEPTIN9, ENOX1, ZFPM2, ZCCHC7, BASP1, EXOC4, PLXNA4, SUGCT, NDUFAF6, HSPG2, GALNT10, CEP112, MBNL1, ECE1, TRIO, LOXL2, SMG6, ALDH1A1, FTO, PTPRT, ITPR2, SYN3, FBXL13, HDAC9, TENM3, SULF2, CCDC192, MID1, LMNA, AUTS2, CTIF, BCR, ADAMTSL1, KIFC3, KIF13A, NHS, ACTN4, THADA, ERC1, JAK1, SHROOM3, XXYLT1, SNTG1, EXOC6B, COL25A1, VPS13B, ZNF280D, MLLT3, SLC39A11, COL4A2, CTNNA1, NSMCE2, GLIS3, GRM7, ARHGEF3, NOS1AP, FRMD4A, SDK1, ASIC2, SIL1, CDKAL1, ST7, RAB31, GNG7, TRPM3, CSGALNACT1, ARHGAP26, PAPPA, LAMA5, SNX29, FOXP1, ABCC1, LTBP1, PHACTR2, CHST11, HIVEP3, NCKAP5, KLC1, ABTB2, SHB, ZBTB38, CSMD1, RAD51B, CMSS1, PALM2AKAP2, LAMA3, MCC, DOCK2, AKAP6, SAMD12, FKBP5, PTPRM, MICAL3, TBC1D5, TG, SH3RF3, IMMP2L, PTPRN2, SBF2, NTNG1, SRPK2, LRRC7, MARK4, ATP2B2, PTPRG, MSI2, RBM47, SGMS1, AGAP1, NLGN1, EPS8, PACSIN2, FRMD5, AFAP1, SLX4IP, AGBL4, RPTOR, TNFAIP8, TOX, DPYD, TGM2, DLG2, RORA, DLC1, PLCB1, THSD7A, TRAPPC9, TCF4, RAPGEF1, BICC1, MECOM, MYOF, ANK3, CAMTA1, ASTN2, ADAM12, ITGB5, SPECC1, PRKCE, CAMK2D, ADGRV1, LIMD1, PTPRK, THRB, SLC9A9, ARHGAP42, SND1, TENM2, RIMS2, CDK6, MYO16, ATP8B1, ERBB4, PRKCH, APBB2, ABCC3, ASAP2, TACC2, JARID2, ADAMTS9, ZMYND8, MCTP1, ABL1, PLCB4, TBC1D8, SSH2, PPP3CA, PRKN, MED13L, RBMS1, KANK1, ME3, AFF1, ERCC1, ATG7, ANXA4, NAV2, KALRN, APP, PDLIM5, MBNL2, NR6A1, IQGAP2, ADGRG6, NRG1, IGF2BP2, SVIL, MACROD2, SORBS2, TTC7A, DOCK9, PDE3A, CRIM1, MCPH1, TRPS1, ABCC4, ERGIC1, MRPL33
